Gene lists read by software from the paper's tables and supplementary files (Rummagene). Names were converted to human gene symbols, whatever the organism studied; row order is not kept.

Genes (23): ABCC11, ACSL3, ACTG1, AGR2, ARF4, CCND1, CD24, CSRP1, DDX17, DUSP4, DUSP6, EEF1A1, FAM174B, FOXI1, KRT7, MARCKSL1, QPRT, SCD, SLC12A2, SRARP, ST3GAL1, ST6GAL1, XBP1
Column: 13058_2023_1617_MOESM2_ESM.xlsx-Table_S1-Unnamed_1
Caption: For example, PDO165 had four clusters with a ClustGS (Fig. **2**)  Additional file 2.Table S1: 38 ClustGSs across 10 PDOs.Table S2: Cluster-specific expressed gene lists in P165 and P210.Table S3: Cluster-specific expressed gene lists in PDO180 P6 and PDO210 P8.Table S4: Meta-ClustGSs.Table S5 PDO-specific ClustGSs

Genes (25): ASF1B, CCNE2, CDC45, CDC6, CDCA4, CDK1, CENPU, DTL, E2F1, EXO1, FAM111B, FANCI, FBXO5, GINS2, HELLS, MCM7, PCLAF, PCNA, PKMYT1, POLE2, RRM2, SPC25, UBE2T, WDR76, ZWINT
Column: 13058_2023_1617_MOESM2_ESM.xlsx-Table_S1-Unnamed_2

Genes (25): ASPM, AURKA, BIRC5, CCNA2, CCNB1, CDC20, CENPA, CENPE, CENPF, DEPDC1, DLGAP5, HMMR, KIF18A, KIF20A, KIF23, KIF2C, NEK2, NUF2, PLK1, PTTG1, TOP2A, TPX2, TROAP, TTK, UBE2C
Column: 13058_2023_1617_MOESM2_ESM.xlsx-Table_S1-Unnamed_3

Genes (25): ARL6IP1, BIRC5, CCNB1, CDKN3, CENPF, DLGAP5, FUBP1, H2AZ1, HDGF, HMGB1, HMGB3, HMGN2, HMMR, HNRNPA2B1, HNRNPM, HSP90AA1, HSP90AB1, MKI67, NCAPD2, NMU, PTMA, PTTG1, STMN1, TUBA1B, UBE2S
Column: 13058_2023_1617_MOESM2_ESM.xlsx-Table_S1-Unnamed_4

Genes (23): AARD, CEBPB, CHI3L1, COX6C, CRABP2, CST3, EEF1A1, EIF2S3, EIF3E, EIF3H, GSTP1, H2BC21, LY6D, MIEN1, NES, PABPC1, PIK3R3, RACK1, SLC25A6, SPTSSA, TACSTD2, TKT, UQCRB
Column: 13058_2023_1617_MOESM2_ESM.xlsx-Table_S1-Unnamed_5; 13058_2023_1617_MOESM2_ESM.xlsx-Table_S5-Unnamed_1

Genes (25): BRCA1, CCNE2, CDK1, CDT1, CHEK1, CLSPN, DTL, DUT, E2F1, FAM111B, FEN1, GINS2, MCM10, MCM2, MCM3, MCM4, MCM5, MCM6, MCM7, PCNA, RRM2, TK1, WDR76, ZNF367, ZWINT
Column: 13058_2023_1617_MOESM2_ESM.xlsx-Table_S1-Unnamed_6

Genes (25): ASPM, AURKA, BIRC5, CCNA2, CCNB1, CCNB2, CDC20, CENPA, CENPE, CEP55, CKS2, DEPDC1, DLGAP5, HMGB2, HMMR, KIF14, KIF20A, KIF2C, NDC80, NEK2, PLK1, PRR11, PTTG1, TPX2, UBE2C
Column: 13058_2023_1617_MOESM2_ESM.xlsx-Table_S1-Unnamed_7

Genes (24): AQP1, CALM2, CD59, CHI3L1, CITED4, CSRP1, DBI, FABP7, FOXI1, MBOAT2, NDRG2, NGFR, NTRK2, PPP1R1B, S100A1, SCGB1D2, SCGB2A1, SCGB2A2, SELENOP, SFRP1, SLC12A2, THRSP, TMEM213, ZG16B
Column: 13058_2023_1617_MOESM2_ESM.xlsx-Table_S1-Unnamed_8

Genes (25): ADCY5, ADIRF, AFF3, AGR2, ANKRD30A, ANXA6, AR, C12orf75, EID1, FARP1, FMOD, FOXA1, KCNMA1, MLPH, MS4A7, MUC6, MYADM, PEG10, PRSS23, SLC1A1, SPTSSB, TCEAL9, TCIM, TMC5, TMEM45B
Column: 13058_2023_1617_MOESM2_ESM.xlsx-Table_S1-Unnamed_9

Genes (25): ALDH3B2, ASPH, BHLHE40, CA12, CLU, CP, CYP4Z1, FOXA1, FTH1, GALNT6, GATA3, GMNN, KTN1, MARCKSL1, MPHOSPH6, MUCL1, PLAT, PMP22, PRLR, SC5D, SLC40A1, TFAP2B, TMEM45A, TNFSF10, XBP1
Column: 13058_2023_1617_MOESM2_ESM.xlsx-Table_S1-Unnamed_10

Genes (25): ACTN1, ANXA1, ANXA3, CAVIN1, CLDN1, DKK1, FILIP1L, FSTL1, IL32, KLK10, KLK5, KLK7, KRT17, KRT23, KRT7, LOXL2, MCAM, MYH9, MYL12B, MYL9, NEXN, S100A6, TAGLN, TGFB2, THBS1
Column: 13058_2023_1617_MOESM2_ESM.xlsx-Table_S1-Unnamed_11

Genes (25): ASF1B, BIRC5, CCNA2, CDK1, CENPU, CEP55, DEPDC1, DLGAP5, FAM111B, HMGB2, HMMR, KIF4A, KIFC1, MKI67, NCAPG, NCAPH, NUSAP1, PBK, PCLAF, PKMYT1, TK1, TOP2A, TYMS, UBE2C, ZWINT
Column: 13058_2023_1617_MOESM2_ESM.xlsx-Table_S1-Unnamed_12

Genes (25): A2M, APOE, ARL4A, CD59, CHI3L1, DSC3, FBXO32, GABRP, IL33, KRT14, KRT5, KRT6B, LTBP2, MYLK, NDRG2, NFIX, NGFR, NTRK2, SAA1, SFRP1, SLC25A37, SLC34A2, SPARC, STAC2, TCN1
Column: 13058_2023_1617_MOESM2_ESM.xlsx-Table_S1-Unnamed_13

Genes (25): A2M, AOX1, APOE, CALD1, COL14A1, COL4A2, CYP1B1, DKK3, EEF1A1, EGR1, ID4, KRT14, KRT15, KRT5, LTBP2, MPZL1, MYL9, MYLK, NGFR, NPC2, NTRK2, PLXDC2, SPARC, TPM2, TRIM29
Column: 13058_2023_1617_MOESM2_ESM.xlsx-Table_S1-Unnamed_14

Genes (25): AZGP1, CCL28, CD59, CHI3L1, FTH1, LCN2, LTF, MGP, NFKBIZ, PODXL, PTN, RARRES1, RGS2, SAA1, SAA2, SCGB1D2, SCGB2A1, SCGB2A2, SFRP1, SLC25A37, SLC28A3, SOD2, STAC2, SYNM, TNFAIP2
Column: 13058_2023_1617_MOESM2_ESM.xlsx-Table_S1-Unnamed_15

Genes (25): ABCC3, AGR2, ANKRD30A, CLCA2, DCDC2, FOXA1, INHBB, KRT19, KRT8, MLPH, MUC6, PRSS23, QPRT, S100A16, SLC40A1, SLC7A8, SPDEF, SPTSSB, TBX3, TCIM, TFAP2B, TMC5, TMEM45B, UCP2, XBP1
Column: 13058_2023_1617_MOESM2_ESM.xlsx-Table_S1-Unnamed_16

Genes (25): BIRC5, BUB1, BUB1B, CCNA2, CDK1, CENPF, CENPU, CEP55, DEPDC1, ESCO2, FOXM1, GTSE1, HMMR, KIF20A, KIFC1, MKI67, NCAPG, NCAPH, NUSAP1, PBK, PCLAF, TOP2A, TPX2, TTK, UBE2C
Column: 13058_2023_1617_MOESM2_ESM.xlsx-Table_S1-Unnamed_17

Genes (25): ANXA1, BBOX1, CD59, CHI3L1, CITED4, CYP1B1, EEF1A1, EHF, GABRP, KIT, KRT6B, LTF, MFGE8, MGP, NDRG2, NTRK2, PADI2, PTN, RARRES1, SFRP1, SLC25A37, SOX9, STAC2, TNFAIP2, WFDC2
Column: 13058_2023_1617_MOESM2_ESM.xlsx-Table_S1-Unnamed_18

Genes (25): AGR2, ALDH3B2, AR, C17orf58, CA12, CADPS2, CPB1, CYP4X1, CYP4Z1, ELOVL5, FOXA1, GATA3, GMNN, IQGAP2, KRT8, LIMCH1, MUCL1, NBL1, PLAT, PMP22, PRLR, TFAP2B, TMC5, TMEM45A, XBP1
Column: 13058_2023_1617_MOESM2_ESM.xlsx-Table_S1-Unnamed_19

Genes (24): ACTA2, CAV1, CCND2, COL17A1, COL4A2, CRISPLD1, CTNNAL1, CXCL14, EFEMP1, EHD3, IGFBP5, JAG2, LOXL2, LTBP2, MYL9, MYLK, NTM, PDGFA, POSTN, SEMA5A, TAGLN, THY1, TIMP3, TPM2
Column: 13058_2023_1617_MOESM2_ESM.xlsx-Table_S1-Unnamed_20

Genes (25): ANXA1, ANXA2, CPA4, CST3, CSTB, CTSC, HSPB1, KLK5, KLK7, KRT17, KRT23, KRT6B, LGALS1, MYH14, NNMT, PERP, S100A10, S100A11, S100A14, S100A2, S100A6, TACSTD2, TAGLN2, TMSB4X, TPM4
Column: 13058_2023_1617_MOESM2_ESM.xlsx-Table_S1-Unnamed_21

Genes (25): A2M, ACTA2, ALPL, BEX3, CAVIN1, CCL2, COL14A1, COL17A1, CXCL14, EFEMP1, IGFBP5, JAG2, LOXL2, MAP3K20, MATN2, MYL9, MYLK, NGFR, PDGFA, RBBP8, SEMA5A, TAGLN, TIMP3, TPM1, TPM2
Column: 13058_2023_1617_MOESM2_ESM.xlsx-Table_S1-Unnamed_22

Genes (25): AARD, ANXA1, ANXA2, CD24, CRABP2, CYP1B1, FBLN5, FSTL1, GSN, GUCY1A1, KLK5, KLK7, KRAS, KRT17, KRT6B, KRT81, LGALS1, NPC2, PLAT, S100A10, S100A11, SAT1, TACSTD2, TMSB4X, VIM
Column: 13058_2023_1617_MOESM2_ESM.xlsx-Table_S1-Unnamed_23

Genes (25): C6orf141, CALML5, CD36, COL2A1, COX6C, CRISP3, DCAF10, DUSP4, EVL, GASK1B, GPRC5A, GRB14, KRT18, KRT19, KRT8, LURAP1L, MAOB, NAT1, RBPMS, SCGB1D2, SCGB2A2, SEMA3C, SMOX, STC2, ZBTB18
Column: 13058_2023_1617_MOESM2_ESM.xlsx-Table_S1-Unnamed_24; 13058_2023_1617_MOESM2_ESM.xlsx-Table_S5-Unnamed_2

Genes (25): ANLN, BIRC5, CCNA2, CDK1, CENPF, CENPU, CKS2, HMGB2, HMMR, IQGAP3, KIF4A, MKI67, NCAPG, NEK2, PBK, PKMYT1, STMN1, TOP2A, TPX2, TTK, TUBA1B, TUBB, TYMS, UBE2C, ZWINT
Column: 13058_2023_1617_MOESM2_ESM.xlsx-Table_S1-Unnamed_25

Genes (24): BMPR1B, BST2, COX7A1, CST4, ELOVL5, FTH1, H1-0, H1-2, HOXB3, ITPRID2, JUN, KRT15, MAP3K1, MGP, MUCL1, NFKBIZ, NPY1R, NTN4, PDZK1IP1, PRKACB, S100A7, SLC39A6, TPT1, UGT2B11
Column: 13058_2023_1617_MOESM2_ESM.xlsx-Table_S1-Unnamed_26; 13058_2023_1617_MOESM2_ESM.xlsx-Table_S5-Unnamed_3

Genes (24): ANO1, APOD, ATP5F1E, ATP6AP1, BMI1, BRINP3, CD63, CFL1, CRABP2, CSTA, CTTN, DNAJC1, FAM3B, HSPB8, IFI27, IFI6, KCNJ3, MARCKS, MDK, PABPC1, POF1B, PSCA, TPM4, YWHAZ
Column: 13058_2023_1617_MOESM2_ESM.xlsx-Table_S1-Unnamed_27; 13058_2023_1617_MOESM2_ESM.xlsx-Table_S5-Unnamed_4

Genes (25): BIRC5, CACYBP, CBX3, CCNA2, CKS1B, COMMD9, CYFIP1, FDPS, FOXM1, H2AZ1, HSP90AA1, HSP90AB1, LDLRAD3, NME1, PCNA, POLR2K, PTMA, TK1, TPM3, TPX2, TRIM44, TUBA1B, TUBB, UBE2C, UBE2T
Column: 13058_2023_1617_MOESM2_ESM.xlsx-Table_S1-Unnamed_28

Genes (25): ATAD2, CALM1, CAPRIN1, CDK4, CENPU, DHTKD1, DUT, FRZB, H2AZ1, HCLS1, HMGB1, HMGB2, HSPB1, LGALS3BP, MAGEA4, MCM10, PCLAF, PTMA, RARRES1, RRM2, SSX1, STMN1, TYMS, VIM, WFDC2
Column: 13058_2023_1617_MOESM2_ESM.xlsx-Table_S1-Unnamed_29; 13058_2023_1617_MOESM2_ESM.xlsx-Table_S5-Unnamed_5

Genes (24): AGR2, ANG, CA12, CAPN13, CCND1, COMMD9, CYFIP1, EEF1A1, EEF2, FADS2, FTL, HMGCS2, IFI6, IFTAP, KMO, KRT7, MXD4, NEK8, PDLIM5, SDC1, SPDEF, TLCD1, TP53INP2, XBP1
Column: 13058_2023_1617_MOESM2_ESM.xlsx-Table_S1-Unnamed_30

Genes (24): CD36, CD59, CLU, CYP4Z1, DUSP6, FAIM2, FMOD, FRZB, GRN, HCLS1, HSPB1, IFITM3, LGALS3BP, MAGEA4, NAP1L1, PIP, PLD3, PPP1R1B, RARRES1, SELENOP, SERPINI1, TFAP2B, TPT1, VIM
Column: 13058_2023_1617_MOESM2_ESM.xlsx-Table_S1-Unnamed_31; 13058_2023_1617_MOESM2_ESM.xlsx-Table_S5-Unnamed_6

Genes (24): AKT1, AP3D1, ATP6V1A, ATXN7L3B, CCT8, CD151, CIRBP, DDX3X, LRP10, MAGED1, MANF, MAP1LC3B, MMADHC, NDUFS8, PRKAR1A, PTBP1, RAB3D, RDH11, RTF1, SF3B1, SRSF10, SSR4, STRAP, UBE2Z
Column: 13058_2023_1617_MOESM2_ESM.xlsx-Table_S1-Unnamed_32; 13058_2023_1617_MOESM2_ESM.xlsx-Table_S5-Unnamed_7

Genes (24): ADD3, ASPH, BMI1, CCND1, COX6A1, CRIP2, DNAJC1, GATA3, GSTP1, IGFBP5, IRX3, KRT19, KRT7, NDRG1, PABPC1, PTMS, RHOB, SLC38A1, ST3GAL1, TFAP2A, TMEM150C, TMSB10, XBP1, YWHAZ
Column: 13058_2023_1617_MOESM2_ESM.xlsx-Table_S1-Unnamed_33

Genes (24): APOD, ARF1, BRINP3, CD24, CEACAM5, CLU, CXCL17, DHCR7, EEF1A1, HSP90AB1, HSPB1, KCNC2, MAGED1, MUCL1, NUCB2, PKM, RHOBTB3, S100A14, S100A6, SCD, SPINT2, TFF1, TFF3, TMED3
Column: 13058_2023_1617_MOESM2_ESM.xlsx-Table_S1-Unnamed_34; 13058_2023_1617_MOESM2_ESM.xlsx-Table_S5-Unnamed_8

Genes (25): BIRC5, CDK1, CENPF, CEP55, CKS1B, DHFR, FANCI, H2AZ1, H2BC11, HMGB2, IQGAP3, KIF20B, KIFC1, MIS18A, MKI67, NUCKS1, SHCBP1, SPC25, TK1, TOP2A, TPX2, TUBA1B, TUBB, UBE2T, ZWINT
Column: 13058_2023_1617_MOESM2_ESM.xlsx-Table_S1-Unnamed_35

Genes (25): ASPM, AURKA, BIRC5, BUB1, CCNA2, CCNB1, CENPA, CENPE, CENPF, CKS2, DLGAP5, H2AZ1, HMGB1, HMGB2, HMGN2, HMMR, PBK, PLK1, PRR11, PTTG1, TOP2A, TPX2, TUBA1B, UBE2C, UBE2S
Column: 13058_2023_1617_MOESM2_ESM.xlsx-Table_S1-Unnamed_36

Genes (25): ADAM8, BASP1, CCL28, CXCL14, ECM1, EGLN3, FAM107B, IFI6, MX1, NCAM2, PHLDA1, PLA2G2A, PLAT, PSCA, RALBP1, S100A14, SELENBP1, SERPINI1, SLC39A6, SLPI, STC1, STS, TCEAL4, TSPAN8, UPK2
Column: 13058_2023_1617_MOESM2_ESM.xlsx-Table_S1-Unnamed_37; 13058_2023_1617_MOESM2_ESM.xlsx-Table_S5-Unnamed_9

Genes (25): ATAD2, CCNE2, CDC6, CENPU, DHFR, DTL, DUT, E2F1, FAM111B, FEN1, HELLS, MCM2, MCM3, MCM4, MCM6, MCM7, MYBL2, PCNA, RRM2, SLBP, SLFN13, TK1, TYMS, UNG, ZNF367
Column: 13058_2023_1617_MOESM2_ESM.xlsx-Table_S1-Unnamed_38

Genes (297): ABHD11, ACBD3, ADAR, ADIPOR1, ADSS2, AFF4, AGR2, AGR3, AMPH, ANXA5, APEX1, APMAP, AQP3, ARF1, ARF3, ARID4B, ARL1, ARL4A, ASAH1, ATF6, ATOSA, ATP1B1, ATP2A2, ATP5MC2, AZIN1, BAG5, BAIAP2, BAZ2A, BROX, BTG1, BTG2, BZW2, CACYBP, CALM1, CAMSAP2, CAPN2, CCNI, CCT2, CCT3, CCT6A, CD46, CD55, CD63, CD9, CDC42SE1, CDC73, CDR2L, CEBPB, CERS2, CKAP4, CLDN3, COPA, COPZ1, COX6A1, COX6C, CPE, CREB3L4, CREG1, CRIP2, CRNKL1, CTSD, DAAM1, DBN1, DCAF6, DDIT3, DEDD2, DEGS1, DHX9, DNAJA1, DNAJA4, DNAJB1, DNAJB4, DNAJB6, DSP, DUSP4, DUSP6, DYNLL1, DYRK3, EEF1A2, EFNA3, EIF5, ELL2, ENSA, EPHX1, EPRS1, ERBB3, ERGIC1, ETNK1, ETV3, FADS2, FBXO28, FEM1C, FKBP4, FOSL1, FOXA1, FOXJ1, GALNT6, GAPDH, GGPS1, GNL3, GOLGA5, GPATCH2, GPATCH4, GPRC5A, GRINA, GSR, H1-2, H2BC21, H2BC5, H3-3B, HDLBP, HERPUD1, HNRNPU, HOXB2, HOXB3, HOXC10, HOXC4, HSP90AA1, HSP90AB1, HSP90B1, HSPA1A, HSPA1B, HSPA4, HSPA5, HSPA6, HSPA8, HSPB1, HSPD1, HSPE1, HSPH1, ICA1, IER5, IFI6, IFRD1, IGFBP5, INSIG1, IRF2BP2, IRF6, IRX5, ISG20L2, JMY, KDELR2, KDELR3, KDM2A, KDM5B, KIF21A, KLF10, KLF2, KLF4, KMT5B, KRAS, KRT18, KRT19, KRT8, LAD1, LMNA, LPCAT3, LRIF1, LRRC59, LTAP1, LY6E, MCL1, MDM4, MEF2D, MIA3, MLF1, MLPH, MPC2, MSL1, MSMO1, MUC1, MUC5B, NAB2, NCSTN, NECTIN4, NET1, NPNT, NR2F2, NR4A1, NUCKS1, NUDT4, NVL, OAT, ODR4, OTUD7B, P4HA1, PAIP2, PBX1, PCBP2, PDE4DIP, PDE7A, PDXDC1, PGGHG, PIAS3, PIM3, PLEC, PLPP5, PMP22, PNP, PPP1R15B, PPP1R2, PPP2CA, PPP4R3A, PRRC2C, PSMB4, PSMD4, PTMS, RAB25, RAB3GAP2, RAB4A, RC3H1, RETREG1, RHOB, RNF187, RNF19A, RO60, RRBP1, RRP12, RUSC1, SAR1B, SARAF, SCAMP3, SCD, SCGB2A2, SCNN1A, SDC1, SEC31A, SELENBP1, SERPINH1, SF3B4, SHROOM1, SLC19A2, SLC1A5, SLC2A1, SLC30A1, SLC38A2, SLC39A6, SLC40A1, SLC44A4, SLC4A8, SLC50A1, SLC7A2, SLC7A5, SLC7A8, SNRPE, SPAG16, SPDEF, SQLE, SQSTM1, SREBF1, SSR2, STAU1, STK38L, SUCO, SUMF2, SYCP2, TAF7, TAGLN2, TC2N, TCEA3, TFAP2C, TFF1, TFF3, TIPARP, TLE1, TM7SF3, TMCO1, TMED3, TMEM263, TOB1, TOB2, TOMM20, TPI1, TPM3, TPPP3, TPR, TRAF5, TRIB1, TSC2, TSC22D1, TSPAN13, TUBA1C, UAP1, UBAP2L, UBC, UBE2Q1, UFC1, UQCRQ, VASN, WDR26, YWHAG, YWHAZ, ZBTB10, ZFAND2A, ZFP36L1, ZNF281, ZNF385A
Column: 13058_2023_1617_MOESM2_ESM.xlsx-Table_S2-Supplementary_Table_2_Cluster-specific_expressed_gene_lists_in_P165_and_P210

Genes (731): ABCD3, ABHD14B, ABRACL, ACADSB, ACAT1, ACP5, ACTB, ACTG1, ACTL6A, ACTN4, ACTR1A, ACTR2, ADD3, ADIRF, AFF3, AIDA, AK2, AKR7A3, AKT2, ALCAM, ALDH3B2, AMFR, ANAPC16, ANKRD12, ANKRD28, ANO1, ANXA11, ANXA2, ANXA7, AP1M2, AP2A1, AP2B1, AP2M1, AP3D1, APEH, APLP2, APPL1, APRT, AR, AREG, ARF4, ARF6, ARHGAP12, ARHGEF3, ARHGEF5, ARL5B, ARL6IP5, ARL8B, ARMCX3, ARPC4, ARPC5, ARRDC2, ARSD, ATAD1, ATL3, ATP13A2, ATP5F1A, ATP5F1E, ATP5MF, ATP5MG, ATP5MK, ATP5PF, ATP5PO, ATP6AP2, ATP6V1F, AZGP1, B4GALT1, BAG1, BANF1, BBX, BCAP31, BCL10, BCL2, BCL3, BCL6, BECN1, BHLHE40, BIK, BORCS7, BRCC3, BRK1, BSG, BTF3, BZW1, C19orf53, C1orf226, C2, C3orf52, C5orf24, CA12, CALM3, CALR, CAP1, CAP2, CAPG, CAPNS1, CAPZA1, CARD19, CARM1, CASP6, CBFA2T3, CCDC186, CCDC74A, CCND1, CCNG2, CCT8, CD151, CD164, CD24, CD44, CD47, CD59, CDC16, CDC42EP1, CDCP1, CDKN1A, CDON, CDR2, CEBPD, CELSR1, CELSR2, CERS4, CERS6, CETN2, CFL1, CGGBP1, CGN, CHCHD1, CHCHD7, CHI3L2, CHMP1B, CHMP2A, CHMP2B, CHPT1, CIB1, CLDN4, CLDN7, CLNS1A, CLPTM1, CLSTN2, CMTM6, CNBP, CNDP2, COA3, COL4A5, COPE, COPS9, CORO6, COX6B1, COX7A2, COX7B, COX8A, COXFA4L3, CPB1, CPD, CRABP2, CRACR2B, CREBZF, CRYZ, CSNK2B, CST3, CSTB, CTNNB1, CTPS2, CTTN, CTXN1, CUEDC2, CUTA, CXXC5, CYB5A, DACH1, DAXX, DBI, DBNDD1, DDA1, DDX21, DECR1, DEPTOR, DHCR24, DNAJB9, DNAJC12, DNASE2, DNPEP, DUSP10, DUSP5, DYNLT1, DYNLT3, ECE1, ECHS1, EDEM1, EEF1A1, EEF2, EFHD1, EFNA1, EI24, EID1, EIF1AX, EIF2S3, EIF3F, EIF3H, EIF4A2, EIF4G2, ELF3, ELOVL5, EMP2, ENPP5, ERLEC1, ERRFI1, ESR1, ETHE1, ETS2, EVL, F11R, FAM120A, FAM120AOS, FAM174C, FAM32A, FAR1, FBL, FBLN1, FGD3, FGD6, FHL2, FKBP1A, FLNB, FLOT1, FRMD4B, FRMD6, FSIP1, FTH1, FTO, FUNDC2, FYTTD1, GADD45A, GADD45B, GALNT1, GASK1B, GATA3, GBP2, GBP3, GCSH, GDI2, GFRA1, GGCT, GHITM, GIPC1, GJA1, GLA, GLUL, GNAI2, GNB1, GNG5, GPD2, GPR160, GPX4, GRAMD1A, GREB1L, GRIA2, GRN, GRTP1, GSTM3, GSTP1, GTF2A2, GTF3A, H1-0, H1-10, H2AJ, H3-3A, HADHB, HERC4, HIGD1A, HK1, HMGB1, HMGN1, HNRNPF, HNRNPH2, HNRNPL, HNRNPUL1, HSBP1, HSD17B10, HSD17B12, HSPA13, HSPB1, ICAM1, IDH1, IDH2, IER2, IER3IP1, IFITM2, IFITM3, IFNGR2, IGBP1, IGF1R, IGFBP2, IGFBP4, IGSF1, IL13RA1, IL20, IL6ST, IRAK1, IRF1, IRF2BPL, ITGA2, ITGB1, ITGB6, ITM2B, ITPKC, JUND, KAT6B, KCNK6, KDELR1, KDM4B, KDSR, KIAA0040, KIF5B, KIF9, KLF6, KLF7, KRT7, LAMA3, LAMC1, LAMC2, LAMP1, LAMP2, LAMTOR5, LASP1, LCP1, LDHA, LDLR, LDLRAD3, LDLRAD4, LGALS1, LGALS3, LGALS8, LPAR6, LPGAT1, LRG1, LRIG1, LRP5, LRRC1, LRRC58, LRRFIP2, LSM14A, LSM3, LSR, LTF, MAFF, MAGED2, MAGI3, MAGT1, MANF, MAP3K13, MAP3K8, MAPT, MARCKSL1, MBD2, MBNL2, MBOAT7, MBTPS1, MCCC2, MCTS1, MDFI, MDK, MED29, MEGF9, METTL9, MEX3C, MIB1, MICAL2, MICU1, MID1IP1, MIDEAS, MIMS2, MKNK2, MOB1A, MORF4L2, MOSPD3, MPHOSPH6, MREG, MSI2, MUCL1, MVP, MXD1, MXI1, MYADM, MYB, MYC, MYDGF, MYL12A, MYL12B, MYOF, NAMPT, NAPA, NARS1, NAT1, NBDY, NCBP2, NCOA4, NDUFA1, NDUFA3, NDUFAB1, NDUFB4, NDUFS4, NDUFS5, NEBL, NECTIN2, NFIC, NFIX, NHERF1, NIT2, NKAIN1, NONO, NOP10, NQO1, NR2F6, NRIP1, NSF, NUCB1, NUCB2, NUTF2, OASL, OAZ1, OGFRL1, OOEP, OSBPL1A, OSMR, OST4, OSTC, PABPC1, PAFAH1B3, PAK2, PALLD, PARD6B, PARP4, PARP9, PARVA, PCBP1, PCSK6, PCYOX1, PDCD10, PDCD4, PDCD5, PDIA6, PDLIM1, PDLIM3, PDZK1, PEA15, PEBP1, PEPD, PFN1, PGAM1, PGR, PGRMC1, PHF11, PHYH, PIGX, PIM1, PIP4K2A, PITX1, PKIB, PLAAT3, PLAAT4, PLAT, PLAUR, PLD3, PLGRKT, PLIN3, PMAIP1, PNPLA2, POLB, POLR2E, POMP, PPA1, PPIA, PPIC, PPP1R14B, PPP1R15A, PPP2R1A, PPP4C, PRDX1, PRDX2, PRDX3, PREX1, PRKACA, PRKACB, PRKCD, PRMT1, PRPF19, PRRG4, PRSS22, PSAP, PSENEN, PSMA4, PSMB2, PSMC4, PSMD1, PSMD8, PSMG2, PTBP1, PTGER3, PTMA, PTP4A2, PTTG1IP, QDPR, QSOX1, R3HDM4, RAB11A, RAB11B, RAB11FIP1, RAB18, RAB1B, RAB31, RAB5A, RABEP1, RACK1, RALBP1, RAP1A, RAP2B, RAP2C, RBBP8, RBM3, RBM42, RBM47, RCC1, REEP5, REEP6, RHOA, RHOBTB3, RHOC, RHOU, RIN2, RNF13, RRAGC, RSL1D1, RSU1, RTL8C, RTN3, RUNX1, S100A10, S100A16, SAP18, SBNO2, SCARB2, SCP2, SCUBE2, SDC4, SEC24D, SEC61B, SELENOK, SELENON, SELENOP, SEMA3B, SEMA3C, SEMA4B, SENP2, SERF2, SERP1, SERPINA1, SERPINB1, SERPINB6, SESTD1, SF3B6, SGMS1, SH3BGRL, SH3BGRL3, SH3GL1, SH3GLB1, SHOC2, SHROOM3, SHTN1, SIAH2, SIM2, SIX5, SKIL, SKP1, SLC25A24, SLC25A39, SLC25A6, SLC29A1, SLC35D4, SLC9D1, SMARCC1, SMS, SNRPD2, SNX4, SOCS3, SOD1, SPATA13, SPCS1, SPCS2, SPCS3, SPINT2, SPTSSA, SRF, SRI, SRP9, SSR1, SSR3, SSR4, SSU72, STC2, STEAP4, STK24, STK39, STMP1, STX12, STXBP2, SUB1, SUCLG2, SUGP2, SULF2, SUMF1, SUMO1, SUSD3, SYBU, SYNGR2, SYT7, SYTL2, SYVN1, TACSTD2, TADA3, TAPBP, TBC1D9, TBCB, TCEAL1, TCEAL3, TCEAL4, TCEAL8, TCTA, TEAD2, TECR, TFAP2A, TFG, TGIF1, THOC7, THSD4, TICAM1, TIMM13, TLE5, TLNRD1, TM4SF1, TM4SF18, TM9SF2, TMA7, TMC4, TMC5, TMEM14A, TMEM205, TMEM219, TMEM238, TMEM254, TMEM258, TMEM41A, TMEM50B, TMEM59, TMEM9B, TMSB10, TNKS2, TP53I11, TPD52, TPGS2, TPM1, TPM4, TPRG1, TPT1, TRAF4, TRAM1, TRAPPC6A, TRH, TRIM44, TRIR, TSC22D3, TSEN34, TSFM, TSG101, TSPAN1, TSPAN15, TTC3, TTC39A, TTC39C, TTC9, TWF1, TXN, TXNL1, TXNL4A, TYMP, U2AF2, UBA1, UBE2E1, UBL5, UBP1, UFM1, UGDH, UGGT2, UQCRFS1, URI1, USF2, USP14, USP9X, VAMP8, VAPA, VASP, VAV3, VBP1, VHL, VMP1, VPS4B, VWA8, WFDC2, WNT9A, WWTR1, XBP1, XPNPEP1, YIF1B, YIPF6, YKT6, YPEL2, YWHAB, YWHAE, YWHAH, ZC3H7A, ZDHHC9, ZFP36, ZFP36L2, ZFX, ZMYM5, ZNF107, ZNF165, ZNF326, ZNF580, ZNF91
Column: 13058_2023_1617_MOESM2_ESM.xlsx-Table_S2-Unnamed_1

Genes (580): AARS1, ACAT2, ACOT7, ACTL6A, ACTR6, AKR7A2, ALDH7A1, ALG8, ALYREF, ANAPC11, ANAPC7, ANLN, ANO1, ANP32B, ANP32E, AP2S1, ARHGAP11A, ARHGAP33, ARL2, ARL6IP1, ARPC1A, ASF1B, ASPM, ATAD2, ATAD5, ATP5F1E, ATP5IF1, ATP5MC1, ATP5MC3, ATP5ME, ATP5MF, ATP5MJ, ATP5MK, AURKA, AURKB, BANF1, BARD1, BAZ1B, BCL2L12, BEX3, BIRC5, BLOC1S1, BOLA3, BRCA1, BRCA2, BRCC3, BRD8, BRI3BP, BUB1, BUB1B, BUB3, C12orf75, C1orf35, C21orf58, C3, CACYBP, CALM3, CARHSP1, CBX1, CBX3, CBX5, CCDC14, CCDC34, CCDC74A, CCNA2, CCNB1, CCNB2, CCT2, CCT5, CCT6A, CDC23, CDCA2, CDCA3, CDCA8, CDK1, CDK2, CDK4, CDK5RAP2, CDKN1B, CDKN2A, CDKN3, CENPA, CENPE, CENPF, CENPH, CENPK, CENPN, CENPU, CENPX, CEP135, CEP15, CEP20, CEP55, CEP57, CFL1, CHAF1A, CHCHD1, CHCHD2, CIAO2A, CIP2A, CIT, CKAP2, CKAP5, CKLF, CKS1B, CKS2, CMC2, CNIH2, CNIH4, COA6, COLGALT1, COMMD10, COMMD4, COPRS, COPS6, COX17, COX4I1, COX5A, COX6A1, COX6C, COX8A, COXFA4, CSE1L, CSNK2B, CSTF3, CYC1, DARS2, DBF4, DBI, DCTN3, DCTPP1, DCXR, DDX11, DDX39A, DEK, DESI2, DHFR, DHTKD1, DIAPH3, DKC1, DLGAP5, DNAAF2, DNAJC9, DNMT1, DNPH1, DPY30, DSN1, DTL, DTYMK, DUT, DYNC2I2, DYNLL1, E2F1, E2F3, EBP, ECHS1, ECI1, ECM1, ECT2, EFCAB11, EI24, EIF2S2, EIF4EBP1, ELAVL1, ELOVL2, EMD, EMP2, ERAL1, ERH, ERI1, ERP29, ESCO2, EXO1, EXOSC6, EXOSC8, EZH2, FADS1, FADS2, FAM111A, FANCD2, FANCI, FBLN1, FBXL5, FDPS, FH, FIBP, FKBP3, FN3KRP, FOXM1, FOXRED2, G2E3, GANAB, GAPDH, GAS2L3, GFUS, GGCT, GGH, GINS1, GINS2, GLO1, GLRX5, GMNN, GMPS, GNPNAT1, GOT1, GOT2, GPN3, GPSM2, GSTO1, GTF2A2, GTSE1, GUSB, H1-10, H2AJ, H2AZ1, H2AZ2, H4C3, HACL2, HADH, HAUS1, HDGF, HELLS, HINT1, HLTF, HMGB1, HMGB2, HMGB3, HMGN1, HMGN2, HMGN5, HMMR, HNRNPA1, HNRNPA2B1, HNRNPA3, HNRNPAB, HNRNPF, HNRNPR, HNRNPUL1, HP1BP3, HPRT1, HSPA14, IAH1, ICMT, IFT25, IL17RB, ILF2, IMMP1L, IMPA2, INTS7, IQGAP3, ISOC1, ITGB3BP, ITPR3, JPT1, KIF11, KIF14, KIF15, KIF18A, KIF20B, KIF22, KIF23, KIF2C, KIF4A, KIFC1, KNL1, KNTC1, KPNA2, KPNB1, LAGE3, LAMA3, LAMTOR4, LBR, LEMD2, LGALS1, LIG1, LMF2, LMNB1, LMO7, LRRCC1, LSM2, LSM3, LSM4, LSM5, MACROH2A1, MACROH2A2, MAD2L1, MAD2L2, MAGOHB, MASTL, MCM3, MCM4, MCM5, MCM6, MCM7, MDH1, MDK, MED21, MELK, MGME1, MIS18A, MIS18BP1, MKI67, MSH2, MTCL2, MYBL2, MYEF2, MYL6B, MYO19, MZT1, MZT2B, NABP2, NAE1, NCAPD2, NCAPD3, NCAPG, NCAPG2, NCAPH, NDC1, NDC80, NDUFA1, NDUFA12, NDUFA13, NDUFA2, NDUFB1, NDUFB11, NDUFB2, NDUFB4, NDUFB6, NDUFC1, NDUFS5, NDUFS6, NDUFS8, NEDD1, NEDD8, NEK2, NEMP1, NEURL1B, NFATC2IP, NFYB, NME1, NONO, NRM, NSL1, NT5DC2, NUCKS1, NUDCD1, NUDCD2, NUDT1, NUDT15, NUDT21, NUDT5, NUF2, NUP107, NUP133, NUP155, NUP205, NUP210, NUP37, NUP50, NUSAP1, OAS3, ORAI1, ORC6, PA2G4, PABIR2, PABPN1, PAICS, PARK7, PARP2, PARPBP, PAXX, PBK, PCK2, PCLAF, PCNA, PDCD5, PDE6D, PFN1, PGAM1, PGD, PGP, PHIP, PIH1D1, PKMYT1, PLGRKT, PLK1, PLP2, PMF1, POLD2, POLD3, POLE, POLE2, POLE3, POLR2G, POLR2J, POLR3K, PPIA, PPP1CA, PPP1CC, PRDX2, PRDX3, PRIM2, PRKDC, PRPF4, PRPS2, PRPSAP1, PRR11, PSIP1, PSMA4, PSMA7, PSMC3, PSMD14, PSMD2, PSME2, PSMG1, PSMG2, PSMG3, PTGES3, PTMA, PTTG1, PXMP2, PXMP4, RACGAP1, RAD1, RAD18, RAD21, RAD51AP1, RAN, RANBP1, RANGAP1, RASSF1, RBBP4, RBBP7, RBM8A, RBX1, RCC2, RCN2, RECQL, REEP4, RFC2, RFC3, RFC4, RFC5, RFWD3, RHEB, RHNO1, RIPPLY3, RNASEH2B, RNPEP, RPA1, RPA2, RPA3, RPP30, RRM1, RRM2, RSRC1, RTKN2, RUSC1, RUVBL2, S100A13, SAE1, SAP30, SAPCD2, SCCPDH, SCNM1, SEPHS1, SERF2, SERTAD4, SF3B3, SGO1, SGO2, SHCBP1, SHMT1, SHMT2, SIVA1, SKA2, SKA3, SLBP, SLC25A3, SLC25A5, SLC4A2, SLIRP, SMC1A, SMC2, SMC3, SMC4, SMC6, SNRPA, SNRPB, SNRPC, SNRPD1, SNRPD2, SNRPD3, SNRPE, SNRPF, SNRPG, SNX5, SOD1, SORD, SPAG5, SPC25, SPDL1, SRGAP2, SRP9, SRPK1, SRSF2, SRSF9, SSRP1, SSX2IP, STIL, STMN1, SUPT16H, SYCP2, TACC3, TAF9B, TAGLN2, TALDO1, TCERG1, TECR, TEX264, TFDP1, THOC3, THOC7, TIMELESS, TIMM10, TIMM21, TK1, TMA7, TMEM106C, TMEM14B, TMEM18, TMEM238, TMEM258, TMEM97, TMPO, TMT1A, TNPO2, TOP2A, TOPBP1, TPGS2, TPI1, TPX2, TRIP13, TROAP, TSEN15, TSFM, TTF2, TUBA1B, TUBA1C, TUBB, TXN, TXNDC16, TYMS, U2AF2, UBE2C, UBE2S, UBE2T, UBR7, UFD1, UMPS, UPF3B, UQCC2, UQCR10, UQCRC1, UQCRQ, USP5, VBP1, VDAC3, VKORC1, VPS72, VRK1, WBP11, WDHD1, WDR90, XPO1, XRCC6, YBX2, YEATS4, ZWILCH, ZWINT
Column: 13058_2023_1617_MOESM2_ESM.xlsx-Table_S2-Unnamed_2

Genes (230): ADGRV1, ADK, AFF1, AGAP1, AGBL4, AGO2, AKAP13, AKAP8L, ANKRD30A, ANKRD36C, ANKS1A, ANKS1B, APBB2, ARHGAP12, ARHGEF3, ARID4B, ARIH1, ARL15, ASH1L, ATXN1, ATXN2, BAIAP2L1, BMPR2, BRAF, BTBD9, C4A, CABLES1, CAPN8, CATSPERB, CCDC146, CCDC30, CCDC40, CCNL2, CDH1, CDHR3, CEP83, CFAP69, CFAP96, CHD2, CLIP1, CLMN, CMIP, COBL, CORO6, CRY1, CSNK1A1, CSPP1, CSTPP1, CTNND2, CUX1, CYTH1, DENND4A, DIP2B, DLG1, DLGAP1, DNAH14, DRC8, DTNA, DYRK1A, EFNA5, ELF2, ENAH, ERBB4, ERC1, ESRRG, ESYT2, ETV6, EXOC4, EXOC6B, EXT1, FAF1, FANK1, FBXL20, FBXO11, FBXO34, FBXW11, FBXW7, FGF13, FHIP1A, FLCN, FNDC3A, FOXJ3, GATAD2B, GBF1, GMDS, GOLGA4, GON4L, GPATCH8, GPHN, GREB1L, GRIP1, GTF2IRD1, HECTD4, HS6ST3, HTT, IFT54, IGF1R, IKBKB, IL6R, IMMP2L, INO80, INPP4B, INTS6, IP6K1, IQCE, ITCH, ITGA2, JMJD1C, KATNIP, KAZN, KDM6A, KIAA1217, KIF1B, KIF26B, LAMC2, LARGE1, LENG8, LMBR1, LRBA, LRRFIP2, LYST, MACF1, MACROD2, MAGI1, MAP3K4, MAPK8, MAPK8IP3, MAST2, MAST4, MBD5, MED13L, MOK, MRTFA, MYO10, MYO1D, MYO1E, MYO5B, MYO6, NAALADL2, NEBL, NEK1, NF1, NFAT5, NME7, NR6A1, NUMB, PAN3, PARD3B, PATJ, PEAK1, PHLPP1, PILRB, PITPNA, PPFIA1, PPP1R13B, PPP6R2, PPP6R3, PSME4, PTPRK, PTPRM, PTPRT, RAB11FIP1, RABGAP1L, RAD51B, RAD9A, RALGAPA1, RALGPS2, RBM47, RBM6, RC3H1, RCOR1, RFX2, RFX3, RLF, RNF149, RNF213, RORA, RPS6KA5, SBF2, SEMA4A, SERINC5, SETD5, SHANK2, SIK3, SIPA1L3, SLMAP, SMG6, SMURF1, SMYD3, SORBS2, SPAG9, SQSTM1, SRPK2, SRRM2, SSH2, STAG1, STAT3, SVIL, TACC2, TANC2, TBC1D8, TCF12, THSD4, TJP1, TMEM67, TMTC2, TOGARAM1, TOM1L2, TP53BP1, TRAF3, TRAPPC9, TRIO, TTC6, TTLL5, UBE2H, UBR2, UBR5, ULK4, UNC13B, USP25, USP32, USP34, UVRAG, VCL, VPS13B, WWOX, XPR1, ZBTB20, ZFAND3, ZSWIM6
Column: 13058_2023_1617_MOESM2_ESM.xlsx-Table_S2-Unnamed_3

Genes (144): A2M, ALDH1A3, AMOTL2, ANKH, ANTXR1, ANXA1, ANXA3, APP, ARID5B, ARL4C, BBOX1, C5, CALD1, CALML3, CAVIN1, CCL28, CCN1, CCN2, CD59, CD74, CDC42EP3, CDKN1C, CHI3L1, CITED2, CITED4, CLDN1, CLU, CNN3, COL6A1, CRYAB, CSRP1, CX3CL1, DPYSL2, DSC3, DSG3, DST, DUSP2, EEF1A1, EEF1B2, EGR1, EMP1, ETS1, FLNA, FMO2, FOXC1, FSCN1, FZD7, GABRP, GBP2, GLIPR1, GLYATL2, GSN, GSTP1, GUCY1A1, HBEGF, HEBP2, HEXIM1, ID2, ID4, IFI16, ISLR, KLF5, KLK5, KLK7, KRT14, KRT15, KRT16, KRT17, KRT23, KRT5, KRT6B, KRT81, LBH, LIF, LMO4, LTBP2, MAML2, MAOB, MAP1B, MARCKS, MDN1, MFGE8, MGP, MMP7, MPZL2, MSN, MYL9, NAV2, NCOA7, NDRG2, NFIB, NPC2, NTRK2, PALLD, PDLIM4, PDZK1IP1, PERP, PHLDA1, PLS3, PLSCR1, PLXDC2, PPP1R1B, PRNP, PROM1, PTN, PTPN14, PXDC1, RACK1, RARRES1, RASGEF1B, RCAN1, RGCC, RGS2, RND3, S100A6, SAA1, SAT1, SELENOP, SEMA6A, SERPING1, SFRP1, SGK1, SLC12A2, SLC25A37, SLPI, SOD2, SOX9, SPARC, SPARCL1, STAC2, SYNM, TAGLN, TCF7, TINAGL1, TMBIM1, TMT1A, TNC, TPD52L1, TPT1, TSHZ2, VIM, YBX1, YBX3, ZBTB20
Column: 13058_2023_1617_MOESM2_ESM.xlsx-Table_S2-Unnamed_4

Paper: PMC9942352 (part 1 of 3)
